Source: Rummagene, which extracts columns of genes from supplementary tables. Genes are given as human symbols even where the study used another organism, and not in the table's order.

Genes (39): BABAM2, IMMT, KDM1A, ESRP2, SYNGAP1, YPEL2, NFATC2IP, HLA-B, MYLIP, SH2B1, PLCD3, DGKZ, OPRL1, GIPR, UMPS, DNM2, ID1, LUZP1, BCL3, FHIT, PTPRJ, GATAD2A, CENPW, DGAT1, FADS1, PLEKHA1, PDE2A, PACSIN3, ERBB2, POLG, LDLR, GRK5, SCAMP2, FADS3, TOM1, ALDH2, UNK, COL4A2, MTMR3
Column: DataSheet_2.xlsx-Table_S3-Unnamed_6
Caption: identified SNPs, 89 SNPs were located in +/-2kb of 57 primary miRNA transcripts ( **Supplementary Table S3**)  Click here for additional data file

Genes (16): HOXA13, ZFAND2A, HOXA3, UBASH3B, SP2, TMED1, FADS1, STK36, USP37, ABO, ARAP1, MSRA, CHLSN, BLK, PNPO, VIL1
Column: DataSheet_2.xlsx-Table_S4-Unnamed_6
Caption: identified SNPs, 89 SNPs were located in +/-2kb of 57 primary miRNA transcripts ( **Supplementary Table S3**)  Click here for additional data file

Genes (24): TOM1, LDLR, CDK6, BMPR2, FOXO3, CDKN2A, GSK3B, PPARA, RAF1, NF1, SLC45A3, PTPN7, DDR1, BCL3, GRB10, ABCA1, WNK1, CLDN18, GAB2, E2F3, BCL2, CADM1, SMARCA4, NR5A2
Column: DataSheet_2.xlsx-Table_S9-Unnamed_2
Caption: identified SNPs, 89 SNPs were located in +/-2kb of 57 primary miRNA transcripts ( **Supplementary Table S3**)  Click here for additional data file

Paper: PMC7056871
